Gene lists read by software from the paper's tables and supplementary files (Rummagene). Names were converted to human gene symbols, whatever the organism studied; row order is not kept.

Genes (96): ADGRL2, AHR, ALDH1A3, ANGPT1, APOE, ASS1, BAMBI, BDKRB1, BDKRB2, BST2, C1orf54, CA12, CKB, CLN5, COL1A2, COL9A3, COLEC12, CPE, CPVL, CXXC5, DHRS7, DOK5, EFEMP1, EGR1, ENPP2, F2R, F2RL1, FAM20C, FAM8A1, FKBP1B, FZD7, GBP2, GCHFR, GLT8D2, GMPR, GSN, GSTA4, HES6, ID1, ID2, ID3, IFI27, IFI30, IFI6, IFITM2, IGFBP7, ITM2C, KCTD12, KDELR3, LAYN, LGALS3, LOXL1, LPAR1, LRP11, LUM, MERTK, MOXD1, MX1, MXRA5, NQO1, PCYOX1L, PLA2G7, PLPP3, PROS1, PRSS23, PTN, RCAN2, RETREG1, RGS2, RGS4, RNF175, S100A4, S1PR3, SDC2, SELENOP, SERPINI1, SFRP2, SH3PXD2B, SIPA1L2, SLC67A1, SPOCK1, SQOR, SSBP2, STMN3, TGFBR3, THBS2, THY1, TIMP1, TMEM100, TNFRSF21, TNNT1, TRIB2, TRNP1, TUBB2A, TUBB2B, VCAN
Column: 41598_2017_17888_MOESM3_ESM.xls-Sheet1-genes_downregulated_in_metastatic_MCM1DLN_cells_compared_to_benign_MCM1G_cells_and_upregulated_with_4-PBA_treatment
Caption: 4-PBA treatment, representing putative inhibitors of metastasis under control of the UPR (Supplementary Dataset **2**)  Dataset 2

Genes (57): ASB1, CCN1, CCN2, CDC6, CEBPG, CSF2, CTPS1, CXCL2, CXCL3, DDIT3, DKC1, DNAJB11, DNAJB9, DNAJC3, EVI2A, EXOSC5, EXOSC6, FGF1, FGF2, FICD, G0S2, GMPPB, GNL3, HERPUD1, HSPA5, HYOU1, IFRD2, IGFBP1, IRAK1, LYAR, MANF, MIS12, MTHFD1L, MTHFD2, MYC, NDRG1, NFKBIZ, NOP16, NUS1, PAICS, PDIA4, PIGW, PPIL1, RPS14, SDF2L1, SETX, SHMT2, SLC35B1, SLC3A2, SPRR2D, SYVN1, TMEM50B, TRIB3, TUBE1, UAP1, UBE2J1, ZNF804A
Column: 41598_2017_17888_MOESM2_ESM.xls-Sheet1-genes_upregulated_in_metastatic_MCM1DLN_cells_compared_to_benign_MCM1G_cells_and_down-regulated_with_4-PBA_treatment
Caption: by the UPR. Thus, we performed RNA microarray analysis of genes differentially regulated between MCM**1**  Dataset 1

Paper: PMC5727496
